Paper: PMC11978331
Gene lists read by software from the paper's tables and supplementary files (Rummagene). Names were converted to human gene symbols, whatever the organism studied; row order is not kept.

Column: mmc2.xlsx-Table_S1-R1881_activated_genes_1433
Genes (1424): MYCL, DIP2B, PPP1R13B, SRRM1, MORC2, RANBP2, AP4E1, PPP2R5B, TBC1D1, STYK1, TMEM131, GYS1, NETO1, PDZRN3, CAPN2, CHIC1, VLDLR, ZNF444, PRKAR2A, KMT2D, HMG20B, MAOA, NAPA, IRS1, ACTR1A, ASRGL1, RAB3B, WDR1, SELENOS, SETD3, MYADM, WWP1, GRN, MYO9B, S100P, FOXO1, CRIP2, CYTH2, RAB3D, GMPPA, ITPKC, KIAA1217, TRIM62, IDH1, RAB11B, ABI1, DIP2A, CABIN1, WWTR1, FBXW11, DPP9, AKAP8, WFS1, SRP72, TP53INP2, SARAF, NR1H2, MAGT1, RNF4, SERPINB8, DAPK3, PPARA, SAR1B, PLEKHM3, LMLN, FLNB, FBXW5, CFAP69, SLAIN2, GRINA, NUMB, IMPDH1, DORIP1, ELMO2, SETD5, OSTM1, PAPSS1, TRIM36, POLK, FASN, LATS2, TNPO2, RNF213, SP2, RAB1B, COPA, MINK1, FDFT1, TRIM5, BCL3, MAP2K4, CTBP2, SLC2A3, OAT, PPP1CB, GFPT1, SHROOM3, WIPI2, ENTPD6, MYH9, AFF1, SEC14L1, PPP6R3, MAP2K2, SLC50A1, ZBTB10, SEC24D, GABARAPL1, TNRC6A, LRRFIP2, PRKCD, SEC14L2, CALU, B4GALT1, THUMPD1, PACS1, MICALL2, LCOR, MROH1, PPM1H, RNF115, DOCK5, ARFGEF3, PPFIBP2, GSR, MAK, ALDH4A1, PLEKHM1, DPP8, CSGALNACT1, ZBTB24, ACBD3, ARHGAP35, SLC25A42, PDE3A, EIF3A, PIK3C2A, GPR137, STX5, ATG13, DUS1L, KLF6, ID2, NF2, SNX25, DUSP3, JUN, MAFK, CNPY3, MADD, HSD17B4, LPIN1, OSTF1, AQP4, ERGIC2, KLF15, GARRE1, RAB5A, DMXL1, DOT1L, TRPM2, EXOC7, ADAM7, RABEP1, KAT6B, GLUD1, PPM1A, EP300, JARID2, CERT1, GOLGA2, RHOB, PHLDB2, GCC1, CDC73, RNF123, KMT5B, GTF2F1, FECH, TRIM3, RASD1, MNT, LAMB2, ARAF, SMS, TMED9, DOCK4, ADD1, KIF3B, CTTN, NBL1, ULK1, UGGT1, KIF21A, MIA3, FOXN3, ANK3, TOPORS, PDHX, KCNMA1, VASP, SRP54, LIFR, KIAA0513, PPP1R7, DHRS2, ARHGAP6, USP9X, WASL, DYNC1H1, ZYX, SMARCA4, MAF, MTF1, RYBP, MOGAT2, GGT1, IL6ST, SLC30A7, CDKN1C, HEATR5B, KCTD1, PAF1, TMPRSS11E, TFG, HOOK3, STARD10, PNMA1, ZFAND3, CPT1A, MAGED1, KCNH2, PLPP1, PFKFB2, TFPT, ACOT9, RHOBTB2, SLC38A2, MKNK2, LACTB, CDKN2B, GORASP1, CHMP2B, PHOSPHO1, ADAR, DNM1L, TPD52, SMURF1, RUBCN, BHLHA15, MON1B, WHRN, ANK1, KCTD10, CYP2U1, RBM47, USP34, MXD4, ZC3H14, G6PD, RREB1, MYH14, RASSF3, TBC1D20, POLR3E, CUX1, DIPK2A, PPP2CB, TAX1BP1, SDCBP, PIAS1, FZD5, PDP2, KPNA6, FBXO38, EFNA5, SOX4, B3GALT4, TMEM164, ATXN1, SON, SMOX, MAP3K10, EDEM1, ATOSB, PRDM2, TPM4, FGD4, LYPLA2, JUP, PDXDC1, UBAP1, OTUD7B, ACOX3, TSC22D4, ZNF350, RIMS1, ATG4A, MAPK6, PARP11, ATXN2, ATP6V1C1, NAMPT, PROB1, MOB3A, CPEB2, ACSL3, APPL2, RAD54L2, RHPN2, CNOT3, HELZ2, SNIP1, MICAL1, CLDN12, NR4A1, CDK11B, OPHN1, ARHGDIA, COBL, PRAG1, GOLGA5, BCL10, PRKAR1A, STXBP2, SPECC1L, MYO5C, AMACR, OGDH, PLXNA3, DIS3L2, ACTN4, ARID1A, SHTN1, SOX9, RPTOR, SEC23B, BEND4, GORASP2, HOMER2, STK17B, FBRS, CSNK1G3, BET1L, SLC25A37, UTRN, TRAFD1, TMEM79, KLK3, HECTD4, ESCO1, WDR7, ZNF217, LARP4, TRIO, ATP6V1E1, PRKD2, USP4, POLD4, STK39, TRIM33, HLA-DMA, IGF1R, CBLL1, ZNF638, GNL2, TTC6, MRFAP1, LRSAM1, PDCD4, BAG6, XPNPEP1, SLC26A1, PI4KA, RABGAP1, KMT2E, IRS2, TRMT6, SERINC5, USP43, FBXO33, CCDC149, MED16, FURIN, ICA1, SLC37A1, CEP104, CDK2AP2, EVL, SCAF1, ECI2, SWT1, ST13, GHR, PLEKHA6, CYTH1, CORO2A, CREB3, ISG20, HES6, IQGAP2, SEC23A, AP1B1, KIF5C, TMC6, GALNT7, CREB3L2, ACADVL, ERBIN, TNS4, ERO1A, CDC42EP3, CROT, PICALM, SMPD1, RAB5B, TAFA4, SBNO2, BICD2, ID1, PTGER4, HERPUD1, VPS39, KLK4, NFE2L1, DYNLRB1, ABCC1, HCFC2, RHOU, PIKFYVE, CDC42BPB, MARK2, KIAA0319L, ACLY, KLC2, ANKFY1, FAM114A1, KDM4B, PIAS4, PTPN12, LRRFIP1, RAB4A, KDM7A, OTULIN, TRIM23, RANBP9, FMO4, MPC2, LMTK3, AK4, MON2, LIMK2, FNBP1L, MINDY2, PPP3CC, INSIG1, NECTIN2, ARF6, CSNK1A1, SPOCK1, ODC1, MCPH1, TOM1, EPS15, TSC22D3, AP2A1, INPP4B, BICDL1, HDLBP, BAIAP2, SH3BGRL, NBR1, SLC2A12, EML1, DAAM1, OLA1, GSPT1, SLC45A1, SLC29A4, FAM177A1, SRF, LAMA1, NHERF2, FADS2, EXOC6, PNKD, FEV, LRCH1, PTN, HERC5, DIPK1A, ATP1A1, MPHOSPH9, PTPRM, GSE1, TBK1, PPP1R12A, RNF6, ACTR2, UBR3, PSMC5, PTCH1, SNAI2, BRAF, TRADD, THOC5, PER1, TRAM1, PPP6R2, THSD7A, ADRB1, GBP2, DLGAP4, KAT2B, CCNDBP1, STRN, SIN3A, IRF6, MAVS, EMP1, H1-0, LEO1, UBR2, ZNF335, SERTAD1, DCAF6, H3-3B, EAF2, PNPLA2, CREB3L4, ALPK3, GAK, CAST, TLE1, TLN1, ETV1, ACACA, PATJ, FLII, FXR2, ARID3A, LONRF1, APOL3, SLC38A4, PPP1R3B, DHX16, ACP3, VEGFA, ZFYVE26, GATAD2A, ADRA2A, YLPM1, MMAA, TXNDC16, NFKBIA, DGKA, NNT, GPR158, TCF25, ACTG1, HSP90B1, SLC39A10, PDLIM5, SLC25A16, CUL5, PRKAA2, SPPL2A, HERC3, KMT5A, TNFAIP3, TWIST1, RAB18, BNIP3, AMOTL1, ATMIN, FNDC3B, MGLL, AFF3, KLHL29, NPPC, COL6A2, SMARCA2, HIBCH, RAB40C, AKAP9, ARHGAP1, BBX, CLTC, HM13, SEZ6L2, ATG2A, HBP1, CAMSAP2, NDFIP2, HIVEP1, MPZL1, ZNF189, BMPR1B, TAB3, TCAF1, PGM3, TAOK2, TSPYL2, RNF14, ATP6V1H, CAPZB, PRSS22, CASD1, CCDC6, FLNA, CHKA, ARCN1, GNA12, STRN3, SLC7A8, CHM, WDFY3, SKIL, TMF1, HGD, RUNX1, MAP9, BCL2L1, CAP2, ADARB1, ABCF1, DEGS1, TNRC6B, KMT2C, AP2S1, SLITRK6, MESP1, CAP1, LIG4, RCAN1, SLC25A30, ZHX1, UBA5, RPS6KA2, MYBPC1, TSC2, SHKBP1, PSD3, ANGPT2, ZNF652, ANKH, HPGD, CPEB3, ADAMTS1, NCOR1, XIAP, BIRC6, DLX1, PHF23, HIP1R, EEF2K, JMJD6, RIPK4, CDK17, DUSP1, AATF, TFAP2A, BTBD10, NXN, WDR45, ELF1, MTMR2, PTPRN2, AP3D1, SREBF1, ZFP36, ZNF532, OSBPL9, DLX2, SRGAP1, APP, KDM5C, EXOC4, CTNNA2, FAM110B, EXOC8, AMBRA1, CAPN1, F2RL1, CDC37, TAOK3, TERF2IP, SPCS3, GRHL2, IGF2R, PTPN21, UAP1, CHD6, TNIP1, TBL1X, SMG1, ZNF654, HEBP2, MIPEP, MAN2B2, GSKIP, ABL1, PDS5B, DYRK1B, DYNC1LI1, IBTK, SLC10A7, ARFIP2, CUL3, SGK1, ELOVL5, ADAT3, SBDS, MFN1, MYH10, HERC4, PACSIN2, DLG5, TACC2, PIK3AP1, NIBAN2, TEP1, VCP, CAMKK2, NRDC, RALY, DYNC1I2, DYNLL2, PASK, APC, FAM43A, SLC17A5, SPTBN2, ATG2B, UBE2G1, CKB, ALOX15, PRKCA, BNIP3L, EVI5, STARD4, BAIAP2L1, RGL2, MPHOSPH8, PITRM1, RAB29, RB1CC1, BDP1, TMBIM1, ABAT, CEP350, ERN1, UBR4, FOXJ3, DUSP10, SETD7, OSBP, TIPARP, TRPM4, PTPRJ, DNAAF9, DGKQ, NHSL3, KLF5, ATP6AP1, SLC25A20, SIPA1L2, SCYL1, RC3H1, CHD8, OCRL, RIT1, GON4L, ACP2, GREB1, KRT8, BRD2, SOCS2, MEAF6, ALDH6A1, CADM2, SEC31A, MEIS1, PTK2B, NEDD4L, AKAP10, WBP2, SYMPK, HMGCS2, SCARB2, HSD17B11, GCNT2, ZFYVE16, BAG3, DSP, AP1G1, CAMSAP1, HIF1A, YWHAZ, PDIA5, CCAR1, TRIM4, GSN, EGFR, TRIM13, SERINC3, MYO18A, COASY, SECISBP2L, GMIP, NEK3, NUCB2, CMAS, SUN2, CASZ1, TTC39A, LIMCH1, ARSD, BAZ2A, ORM2, PRKCH, GGNBP2, ARID4A, AKT1S1, STX12, PPM1B, NPDC1, PCTP, RRAGA, TBX15, ATP8B1, GLYATL1, SUPT5H, TMCC1, HIPK3, PIEZO1, SREK1, BAZ1A, CHMP1B, ANXA5, SNAP23, GOLGA3, LGALSL, ZNF827, FNIP1, PNPLA8, ABHD2, TMEM100, VPS13D, DOCK11, DDX17, VPS53, KRT18, IL1R1, FNBP1, GBF1, DUSP8, B3GNT2, MKLN1, PHLDA2, RIC1, ZFYVE1, TMCC3, CCDC141, COPG1, MTM1, NGLY1, PPM1K, GRK2, SLC25A25, WDR26, USP20, UNC13B, PRAME, TMEM87B, PPM1L, GUCD1, ATP8B3, CRB3, WNT7B, TOLLIP, ACAD8, SORD, PEX10, SND1, ZFAND6, ACTB, TNFRSF10B, ORC5, PLCG1, NIPAL3, GOLGB1, MCM3AP, ABCC4, KCTD21, CRNKL1, MYO1B, DNAJB9, USP32, PITPNM1, STXBP3, SNTB2, C1orf122, ZFAND5, PDIA3, ACAA1, SMAP1, KPNA1, PLXDC2, ITSN2, CD2AP, SEC16A, ARHGAP28, TG, PSMD1, PAK4, UGT2B28, DNM2, PIP5K1C, NECTIN3, RRBP1, TOP2B, G3BP2, GTF2E2, MTOR, INPPL1, SPRED2, SGK3, STAT3, GBP1, DTX2, KIF1C, GDF11, BPTF, LRP10, MORC4, ARFGAP3, UGT2B11, SETD1B, PNLIP, YBX3, SHROOM2, LMNA, ELK4, PGC, ACTN1, ANKRD12, SYTL1, LRRC59, PSMD12, CANT1, CUL7, SHC1, HYOU1, KLHL20, SIPA1, TOM1L2, ATP6V0D1, SLC26A2, EFS, RALBP1, CRLS1, CYFIP1, TOR1AIP2, SIDT2, LAMA5, CHRNA2, SASH1, ANKRD17, C1orf21, PICK1, MEF2D, DARS1, RERE, STEAP2, LDLRAD3, LRIG1, PPFIBP1, RABEP2, CLUH, HMGXB3, HERC6, HK2, S100A11, ABCA5, SCNN1G, MFSD6, SPECC1, NFKB2, F5, GFM1, NFATC1, LIMS1, PPM1D, FRYL, SRP68, PHF8, SRC, AASS, ARSG, B2M, CHD3, PC, CAMTA2, LAMA3, MXD1, CDC42SE1, UBC, SMPD2, LDLR, FTSJ3, MYO1C, MAZ, MYO10, SLC67A1, NPLOC4, ZDHHC9, TNK2, PLEKHG2, BZW1, SYNJ1, RGMB, SLC39A7, TENM1, TBX3, SRP19, NDRG3, TICAM1, ACADL, MIB1, MALT1, TRAPPC10, DBI, VCL, MYCBP2, SLC41A1, RNF10, FBXO28, DHTKD1, KIF5B, ETNK2, COXFA4L2, UBA1, STAMBP, DOCK8, FHIP2A, MAPK11, SMAD9, ZBTB16, ACSL1, SNX2, TSPYL1, KDM5B, BCL6, ZNF592, LPAR3, ITGAV, CREBRF, SPG11, AHNAK, ARHGAP26, KDM2A, WASF2, TNFAIP8, WDR41, SBF1, KIF13B, PIK3C3, RNF11, SACS, ENTPD4, CCDC88A, WWC1, SERP1, ARSA, SNX4, ARFIP1, H3C6, MTHFR, UBE2H, PALS1, CDC14B, KLHDC8B, ARID2, CTNNA1, CARMIL1, DCTN5, TSPAN13, USP8, NRIP1, TNFRSF1A, ELOVL7, HMGCS1, ITCH, GDF15, NOSTRIN, ERRFI1, TMPRSS2, SERINC1, MTMR9, PCYT1A, SUOX, BCAR1, ZNF274, BMPR1A, FBXO8, TRIP11, MLLT3, OS9, NCAPD3, RTCA, EPN2, USP10, LAT2, ATP6V1G1, ZHX2, HIPK2, REST, GAS2L1, HK1, KATNIP, ALDH1A3, AGFG2, SDK1, PSMD8, JUNB, HSPA5, OSBPL5, DAP, CDC42BPA, FYRD1, DDB1, EZR, ATP6V1D, STEAP4, CADPS2, PTPN18, ASMTL, SPRYD7, SLC2A10, ITGB1, RAI1, RHBDF1, CUL4B, CTNND1, ANO7, DICER1, PPP1R13L, SLU7, CHPF, TNS2, GOT2, ARAP2, AFF4, FOXO3, MAP1S, NDEL1, TPR, SUPT7L, CEBPD, SACK1F, ATF2, SERTAD3, EIF2AK3, MID2, RAB1A, ARID4B, TRIP12, ATXN10, EIF4G1, YPEL5, INTS1, MOB1B, CLIP1, PLXNB3, AKAP12, ATRX, CAPNS1, EHMT1, ELOVL2, HMGCR, COBLL1, ST3GAL4, SIM2, AP2B1, GDI1, CBX4, PHRF1, RNF103, PARG, PXN, BTAF1, NIPBL, MYO6, SYNRG, MAP7, SAT1, PLPP5, CCDC91, PTPN1, OPTN, WIPI1, TRIM24, POM121, FIG4, SLC16A6, CREBBP, RAB6A, GNAS, DVL2, C9orf72, MEGF8, SAP130, PLIN3, KRT19, COPB2, CSK, ZNFX1, ACSS2, UBXN4, LPP, EIF4G3, PMEPA1, PRDM4, KCNN2, SOS2, DUSP4, SYVN1, SETX, PKP3, CHD7, IGBP1, ARFGEF2, TBC1D4, DNAJC10, TPM1, LMAN1, MAP3K14, HSF1, GLUL, FKBP5, PTMS, APOD, DDAH2, LOX, GBA2, NAT1, GGPS1, HUS1, GNAQ, BHLHE40, WWP2, PDE9A, MINDY1, MYL12A, IP6K2, PIAS3, WDR37, ITPR3, FYCO1, TASP1, PLXNB2, ZBTB7A, WIPF2, PNRC1, GNMT, AKAP13, SCAP, DNAJB2, CDK9, TUBA3D, ARF4, TBC1D25, NANS, APPBP2, TNFRSF19, NPC1, KTN1, GMPPB, MERTK, ADCY6, ORM1, LARP4B, CXCR4, SPATA2, SLC45A3, NCKAP1, CITED2, TADA3, SRPK2, AMD1, FOSL2, MYO1D, ST6GAL1, STX3, TJP1, STS, EIF2B4, ERLEC1, PIK3CD, ELL, SLC35F2, SSR1, USB1, MOB4, USP33, KCTD9, KLK2, ELL2, DHCR24, MYO5A, HS6ST1, NDRG1, RAP1GAP, FERMT2, ST6GALNAC1, MGRN1, FBXO31, XRN1, PLEKHM2, TRAPPC2B, HUWE1, CACNG4, ANKRD37, GADD45G, SBNO1, AGR2, CNDP2, PTCRA, SEMA4A, STXBP5, SLC6A3, ZC3HAV1, ATP6V0A2, PARVA, BCL9L, RAB11A, SELENOP, RAC1, CHFR, FOXA1, JMY, RALGAPB, PYGB, DOCK9, ZNF385B, ACOX1, DNAJC3, JUND, KLF4, SEC63, PCDH1, SERINC2, CRISPLD2, TCF20, CDYL2, NFIB, NKX3-1, MEGF9, BCOR, UBE2R2, DCAF8, CLEC16A, PLOD2, TBC1D8, SEC24C, TSC22D1, PJA2, LRRC8A, SEC24B, TCAF2, IDE, ARID5B, SPDEF, EEA1, UBR1, RBMXL1, GNB1, SLC15A2, ZZEF1, HES1, CHP1, IVD, SLC35C1, JAG1, AHDC1, ADAM9, COG5, PSME4, ZMYND8, CLINT1, SPTAN1, SLK, FAT1, MAP3K11, H4C8, LAMC1, CNN2, TUT1, LCP1, GOLPH3, ESRP2, SEC11C, USO1, TRAPPC11, GNAI3, WSB2, MLPH, RRAS, RAPGEF2, LGMN, MAP1LC3B, STK40, MAP2K1, WBP1L, GOLGA4, BCAP29, MAP3K6, CPEB4, SPHK2, CRACR2B, UBE2J1, DNALI1, KLF9

Column: mmc2.xlsx-Table_S1-R1881_repressed_genes_1146
Genes (1129): BPHL, RTTN, RPS21, HSDL2, DDIAS, CEBPB, TFRC, HIKESHI, RNLS, IFT52, SRSF7, TRIM59, CERK, LIN9, UGT8, MGST1, BLM, SASS6, NUF2, ASPH, LRRC8C, GASK1A, CKS2, CDCA3, ECT2, TACC3, CENPU, RTN3, CDC25C, BTN3A2, CADM1, PIGU, ADORA1, GPM6B, GULP1, TLR3, EXPH5, SLC19A1, PHB2, CEP55, RBBP9, CAMK2D, LYRM4, CCNH, LMO4, FDXR, CCNB2, HAUS8, PCLAF, RPS5, HSD3B7, SKA1, SETMAR, RIDA, PRNP, G3BP1, RNF130, RPL27A, HELLS, ATP1B1, M6PR, CDCA7L, SAE1, DERA, PTMA, SRPX, NDUFA12, ACKR3, AMIGO2, MKKS, MASTL, CD81, SDC2, ZNF195, EMB, RBMX, TIMM8B, IGFBP2, MPZL2, PLEKHG7, PMAIP1, BUB1, COLEC12, VARS2, SLC7A2, NCAPG2, KLF10, TNFAIP2, HMGB3, IMPA2, CBX2, PRKD1, PLK2, TRAM1L1, OPRK1, ZPLD1, LIG1, WEE1, OCLN, NENF, SSBP1, UNG, VOPP1, BCL7C, RPL9, RSAD2, KLHL1, CAMK2N1, LUM, CD47, PFN2, PNPLA4, TOP2A, CSPG5, MCM2, RGS17, INTS2, S1PR3, TYMS, UBE2C, ZBBX, GCG, TPD52L1, POLA2, CALCRL, TK1, DPM3, CSE1L, RABEPK, CEP57, MSH6, POLE2, CEP41, XRCC2, ARL6IP5, IMPDH2, SRSF10, PRIMPOL, SDHD, LYRM1, RPL14, HADH, BAX, PLK1, ZDHHC13, PDGFRL, PRPF4, PLLP, EPS8, CCNB1, MMP16, GMNN, SDC1, SESN3, TUBA1B, B4GALT2, SH3RF1, SLC4A4, WDR76, FAU, GTSE1, GINS1, TMSB15A, DIO1, DEPTOR, ASF1B, USP1, POLE3, POLA1, IFIT1, TMSB4X, ANP32B, TRAP1, HNRNPA1, NANP, FANCA, RFC2, SMARCE1, RPS3, FLT4, RPS6, RPS18, MXD3, SLC5A3, PKP4, MTBP, DDC, TMEM209, GAS6, VMA21, TOMM7, NCOA7, NMU, AJUBA, UQCRFS1, AGA, CHEK2, APRT, CMPK2, BOLA3, CDK4, SI, PSAT1, MRPL18, HAX1, INTS7, GPD2, ANKRD46, TICRR, ENC1, NAE1, EPHX4, TMEM65, DEPDC1B, SPTLC3, TCF19, HNRNPD, ADGRG6, COX7C, INHBB, TRIM25, FMNL3, LRPPRC, SLC20A2, ENPP3, RFT1, OVGP1, SLC29A1, CEP68, ALDH18A1, CDC6, ORC1, RPS3A, PPARGC1A, SMPDL3B, LAPTM4B, ANKRD22, PGRMC1, FZD6, EIF4EBP2, RPS14, ALG9, SLC25A5, PIGK, GLB1, UBE2T, HSD17B7, POLR2F, TFDP1, LSM2, UQCRH, UGT2B15, VRK1, COQ2, NINJ1, COXFA4, LARS1, RUMY2, LRRN1, EME1, DSC2, DYNLT1, BMX, CDH3, TMEM107, GUSB, SLC22A3, STOX1, ZNF267, SMO, DLL3, SLC27A2, GPSM2, MT1X, TMT1A, BCHE, TUBA4A, FANCG, COX14, TXNIP, ORC6, SDHB, SLC44A1, PBK, PPAT, RAD54L, MCM3, UGT2B17, IPO5, ALG6, MYNN, DEK, NDC1, COX4I1, E2F1, LY6E, MAPRE2, PDSS1, RANBP1, TSPO, ABCE1, PLGRKT, LUZP2, DCLRE1A, CTSV, DRAM1, RHBDD1, RPL23A, RAD21, RAD1, PAQR3, SIAE, STMN1, CPNE1, COA5, MCM4, MCU, UMPS, LYAR, MAD2L1, BCL2L12, EEF1B2, POC1A, RPL37A, NAV3, CNIH4, TTL, NCAPD2, RNASEH2B, MARVELD2, TEX30, NUP160, LSM4, FZD3, RASL11B, RPS16, PPA2, ITGA6, ABLIM1, NPM1, TOR3A, NBN, SLC27A5, CDKN3, GPC6, CDKN2A, B3GLCT, DEPDC1, RPS2, NSD2, MAL2, RPL35, NUDCD1, SLC48A1, ATP23, CENPW, COX5B, RPL41, CDCA8, MYBL2, SKP2, DNASE2, TMEM97, RNF5, NLGN1, NDUFB2, JDP2, NUP107, GINS2, PELI2, SYBU, SLC39A8, HSD11B2, RAB39B, SKA2, MGST2, PSMG3, SGO1, CPNE3, SRSF3, PPIF, SNRNP25, CBX3, FOLH1, WNT10B, TMOD2, MMS22L, ARHGAP11A, WRAP53, PRSS23, CLNS1A, PCNA, SAC3D1, SLC6A9, PCK2, TSPAN3, BZW2, CKS1B, MYC, CDK1, RPSA, GSTK1, C18orf54, CDH26, PSIP1, HMGN2, TP53, CTSC, MRPL3, LSM5, SLC16A7, TAGLN2, COX7B, ATXN7L3B, NDUFS3, TSFM, FBXO5, NRM, MCM5, APEX1, VWF, MAGOHB, HMGB1, PFAS, VTA1, EIF1AX, HNRNPA0, KCNQ5, PRKD3, DSN1, BARD1, CDK2, MMAB, UHRF1, PRAC1, GDE1, SMC2, SUV39H1, SSBP2, SLC6A11, RBL1, MTHFD2, ROMO1, NUCKS1, EPHX1, RFC4, PABPC4, PIGW, AIDA, ATF4, ZWILCH, TMEM160, RPL32, CBX1, TMEM187, RPL26, PPP1R14C, PLK4, PDE3B, AIG1, PSMA7, UBL5, RCC1, ISCU, E2F2, UQCC1, SLPI, SAMHD1, OSGEP, RPL27, TCTN1, EXT2, GUF1, PSMG2, TP53INP1, FCMR, UBE2I, LYRM7, SNRPF, RPS28, THAP10, RNF26, POLR1D, E2F7, SH3GLB2, GNPTAB, FGF13, SLC7A11, CENPO, EIF4EBP1, RPL38, B4GALT6, PHGDH, IFI6, PTDSS1, TPI1, NT5C3A, PSRC1, EIF5, UBE2S, ADAM22, PCDH11Y, RPS23, BLCAP, MCMBP, SNRPD1, RBBP8, OAS3, NUP210, EFHC2, HNRNPAB, STXBP6, SLC39A14, ALYREF, SLC19A2, PHF5A, RPL34, SLC4A10, CLIC4, CA12, BTG2, SORL1, FKTN, RFX3, SIVA1, MAK16, RAD51C, YARS1, LGI2, FRMPD2, PLCH1, PDE4D, PPIA, TAP1, SPCS1, PKIB, GPR19, OBI1, CTSH, APH1A, CYCS, ATRAID, KNTC1, MAP3K8, ESYT1, NEK1, STC2, DIAPH3, KIF11, SLC35G1, FANCD2, RBM3, TRIAP1, RPL30, PDCD5, RFXAP, C21orf58, TTR, TMEM117, DDX18, WDHD1, SLITRK3, CEBPG, FIRRM, ERLIN1, TTK, PTGES3, CYP39A1, FERMT1, MCM10, RNASEH2C, ANAPC11, CERS4, RPL37, F2R, STOML2, SUMF2, RPL29, RPL10A, NDUFB6, SYTL2, HOXA10, METRN, POLD3, TLL1, DAG1, TMEM245, CENPA, BRIP1, TMEM218, CMSS1, POLR2H, PSMB1, TMEM98, BUB3, DYNLL1, ITGA2, GEMIN2, HMGB2, VKORC1L1, LRIG3, RCC2, VANGL1, NDUFAF4, BRDT, NLN, EXOSC2, EIF5A, SLC46A1, UGT2B10, P4HTM, MGME1, CISD1, DPYSL2, PCBD2, LRR1, MET, AURKB, CCNE2, OSBPL3, MCM7, HNRNPDL, TIMM10, SLC30A10, KANK2, SLC16A10, HMGN4, GINS3, GAL, HTRA1, PTTG1, TNFSF15, PIK3R3, CFAP92, ZNF273, DNAAF5, TMEM38B, GLCE, CDC20, PPT1, GEN1, NEK2, NDUFAB1, EZH2, SLC1A5, MTHFD1L, CBX5, SLC25A10, NDUFB7, SNRPE, DFFB, H2AX, SLC37A4, TUBB, MND1, NDUFB9, SERPINI1, HSPA4L, SRI, ODAM, MBNL3, TMEM184C, PURA, RPLP0, RPS7, BEX2, AURKA, ATP2B1, LIN7A, CNIH3, SUV39H2, KITLG, NUP205, IL1RAP, PROM2, ADORA2B, NCAPG, TUBE1, NPTX2, RPS26, SFXN4, HSPD1, POGLUT2, MAN1A1, TUBA1C, SEC11A, PRDX1, ATP11A, ENPP1, CDC45, AARS1, TRIB3, DDX39A, SORBS2, ERH, GINS4, QDPR, PCBD1, PPIL3, BID, TBCE, CBLN2, MORN4, NOP56, OR51E1, ADD3, SF3B3, ADAM15, BRI3BP, BRK1, ANO6, SCLT1, SLC20A1, SESN2, ESCO2, TIMELESS, MEST, NSL1, DGAT2, LRRC26, PHPT1, RASAL2, CISD2, MANEA, RAD18, PRKAR1B, HMCES, PPP1R14B, OIP5, SLIRP, EPRS1, KIF20A, GPX8, TTC39B, LNPEP, RPL39, SLC1A3, TFPI, RPL18A, SLC25A3, EEIG2, TMPO, TMEM163, SLC1A1, COX6A1, GASK1B, BRCA1, WDR5, RPL24, TUB, EFCAB11, UQCR11, NUSAP1, DUT, ME2, TFAP4, IL17RB, KIF2C, F12, GTF3A, LDHB, PCSK6, SLC7A1, E2F8, GALNT3, PRPSAP1, CHAF1B, NDUFB5, SLC16A1, POLE4, ASB13, CTBP1, DCLRE1B, MELK, MRPL11, NDC80, MRPL17, FUS, ALG10, DGKH, ST7, SEPHS1, RAN, REEP1, TFAM, CENPK, SRP9, GLA, DYNC2I2, UPK3A, TRAIP, LRRC20, VWA1, GPR160, RTKN2, ABCB10, SIGMAR1, SLC1A4, TSPAN15, RPL35A, CCNF, SLC38A6, NPRL2, KIFC1, XTBD1, SKA3, SUSD4, CDCA7, ALDH1B1, NT5M, SFR1, SCD5, MAPKAPK3, ATIC, STXBP5L, RGS9, RFWD3, SFTPA2, FAM234B, ELOVL6, SPATA18, HIBADH, NPM3, RAD51AP1, CAD, STARD7, NDN, CARS1, DKC1, ARL6IP1, CYFIP2, IER3IP1, TTF2, COQ3, NDUFS4, PHC2, POLD1, CMC1, SESN1, MRPS6, RRM1, ICMT, FAS, ACTL6A, PATZ1, PSMG1, QSOX2, CD83, NUP155, DNAJC19, UBAC2, APOBEC3B, NUP37, PGAP1, FAM111B, RPLP2, HLTF, UQCRQ, HS6ST2, MRPS16, RPS20, CRTAP, NXT1, FBXO4, LBR, RNF138, PGP, POLR1E, CAMKK1, SHMT2, ZNF530, BAMBI, ALG10B, LMNB2, KPNA2, JTB, HSPE1, BRCA2, RRM2, CACYBP, MANBA, DDB2, ID3, PNP, FEN1, RPA2, IARS1, PTPN4, CHAC1, MAP2K6, RPL18, PLPP2, ZNF239, COX8A, STIL, RCN1, TMEM68, RBMS3, PBX1, SERBP1, NETO2, PLS1, NUDT21, PAK1, DONSON, FUT8, ARHGEF26, ATL2, TPX2, BCL2, MOCS2, NAP1L5, PPA1, PTGFR, IL1RN, TRA2B, TRAK2, RAI14, SMYD2, DCK, DIS3L, COX7A2, ZWINT, TMEM69, SACK1D, SHCBP1, MACIR, IFIT5, THOC6, SUCLG1, SLBP, EGLN3, GSTO1, ITGAE, WDR3, NUAK2, PIGV, DNAJC9, SNRPB, SRD5A3, SF3A3, MTRR, LIAS, C1QBP, NRGN, NDUFAF6, ABCA12, GSTM3, DLGAP5, CALD1, PPIL1, EXOSC8, RGS10, DUSP19, SMOC2, NCAPH2, SPC24, POLR3K, FN1, EPCAM, ABI2, TNFRSF21, CHRNA5, DSCC1, YEATS4, BBS10, NUP85, ASNS, DTL, MT1G, ZNF85, PRMT3, RPS27L, KLF11, PARPBP, TBC1D31, GSTCD, CENPI, LPCAT1, GPAM, HAUS6, CENPH, TRIP13, NDUFS5, KHK, RPA1, HILPDA, NEIL3, CYC1, ANLN, TDP1, RPL5, TMEM126A, GRB10, MCM6, DDIT4, HPRT1, SRSF6, ARL6IP6, GSTO2, NAP1L1, RMI2, HLF, CHST10, EPHA3, GLDC, EIF1, CDCA4, GGH, TRIB1, CDC25A, LMNB1, BUB1B, ARPP19, PPP1CC, FBL, SDC4, FANCC, ITGB3BP, PIGN, METTL17, CDCA5, MT2A, PIGM, MED28, KCTD15, POT1, TUBB2A, ZNF695, ST8SIA4, EXO1, DNA2, CTNNAL1, HMMR, MRS2, XPO1, MRPL4, RELL1, TMTC3, RFC3, ERI1, MB, RPL22L1, MAP3K20, LRIG2, UBE2L6, SGMS1, ESPL1, PAG1, PLA2G2A, NFE2L3, XPOT, TGIF2, RBBP7, FANCB, FANCI, DHFR, NME1, WLS, ANTXR1, RTN4, TMEM231, GEMIN4, TIMM44, SLC31A1, FTCDNL1, ZNF519, CNNM3, PSPH, RPS27, NUP93, TMEM201, RPS8, CCNA2, SRSF1, TSN, RFC5, PODXL, CHML, RMI1, SLC3A2, TLCD3A, RPA3, PRIM2, HJURP, RPS29, PARP2, ANAPC1, PIK3IP1, BIRC5, ZNF93, ZNF367, BMF, NDUFA1, RPL15, SLC7A5, ASPNAT, RPS13, TMEM237, RPS15A, CHEK1, SRSF2, MGST3, USP18, DTYMK, LTF, SMARCD3, POGLUT1, PIK3R1, EBP, KHDRBS3, RPS15, CDC7, PKMYT1, RFLNB, PDK3, SLC25A19, TSPAN5, THEM6, CDT1, SDHAF3, RACGAP1, RASSF5, SUSD6, LIF, RPS12, PRAC2, COX5A, CDCA2
